Paper: PMC7014756
Source: Rummagene, which extracts columns of genes from supplementary tables. Genes are given as human symbols even where the study used another organism, and not in the table's order.

Column: 41021_2020_Article_147.nxml--Gene
Caption: were screened for each gene by the direct Sanger sequencing of PCR products (Fig. **2**)  Targetted mutations and recoveries of the knock-in mutantsAKT1ALKBAP1CDKN2ACTNNB1DNMT3AERBB3EZH2FBXW7FGFR3HRASIDH2JAK2KITKNSTRNKRASMAGOHMAP 2 K1MAPK1MDM2METMTORNOTCH1NRASPDGFRAPIK3CAPTENSMOSTAT3TP53BRAFAKT3BIMIGF2MYCN
Genes (34): AKT1 AKT3 ALK BAP1 BCL2L11 BRAF CDKN2A CTNNB1 DNMT3A ERBB3 EZH2 FBXW7 FGFR3 HRAS IDH2 IGF2 JAK2 KIT KNSTRN KRAS MAGOH MAPK1 MDM2 MET MTOR MYCN NOTCH1 NRAS PDGFRA PIK3CA PTEN SMO STAT3 TP53
